Paper: PMC12076907
Gene lists read by software from the paper's tables and supplementary files (Rummagene). Names were converted to human gene symbols, whatever the organism studied; row order is not kept.

Column: 12951_2025_3429_MOESM1_ESM.pdf-0-Unnamed_1
Genes (30): EPHB6, CORO1A, BDNF, EFNA1, A2M, AR, ADM, CAV1, F2R, CAMSAP3, APOD, BCAR3, CD40, CDKN2A, CAMK2D, CHRM1, ANKRD1, C5, CEACAM1, DMD, EFNB1, ABCC9, DAB2, EPHA3, CCND1, CCN1, ARHGAP6, FERMT2, CRMP1, ENPP2

Column: 12951_2025_3429_MOESM1_ESM.pdf-1-GAP43
Genes (37): GEM, HRAS, GREM1, LPA, MASTL, NGF, MYO3A, INPP5D, MAPT, MAP2, MATK, MYD88, NTRK2, GFAP, KALRN, MMP2, L1CAM, LAMA2, PAK3, LGALS9, ITGA1, GBP2, NEDD9, PADI2, JAG1, ITGA7, HGF, IGFBP5, IGF2R, LPAR6, ICAM1, PALLD, ITGB1, LGALS8, IL6R, GNA12, JUNB

Column: 12951_2025_3429_MOESM1_ESM.pdf-2-PARVG
Genes (37): SCN5A, PDGFA, SYK, RASGRP2, PTEN, PTGS2, SLIT3, PGR, PLAU, PTX3, SDC2, PLEKHG2, RND2, RYR2, PTGER4, RDX, RTN4R, PLCB2, TEK, SKAP2, RHOB, SDC1, PRKCB, RHOD, TFPI, PTPN22, SH3KBP1, PTN, SLC12A5, SNAI2, PTGER3, RAPGEF3, RHOG, PLXNB1, PLXNC1, STC1, SEMA3D

Column: 12951_2025_3429_MOESM1_ESM.pdf-3-TGFB1
Genes (12): TNS3, TRIM3, TNC, TUBA1A, YWHAZ, TSC1, TNNI3, TGFB1I1, WNT5A, THBS2, TGM2, WNT3A

Column: 12951_2025_3429_MOESM1_ESM.pdf-4-AKAP12
Genes (23): ARRB2, ARHGEF7, CDC42, BCR, CADM1, CD81, BAIAP2, CLIP1, CAMSAP3, CAPN1, BCL10, CALD1, CDKN2A, CNN2, CD9, CCN2, CD44, AKT1, CFL1, CLASP1, CAV1, BSG, CD47

Column: 12951_2025_3429_MOESM1_ESM.pdf-7-DAPK3
Genes (37): ERBB2, EFNB1, ITGB1, LMNA, HOOK1, DPYSL2, DMD, KIFC1, ILK, GAP43, FLNB, LPP, ITGAV, HRAS, IKBKG, GRK2, ITGA1, FLNC, DUSP3, IGBP1, IGF2R, EXOC5, GIT2, HTT, DRG2, LIMS1, FHL3, GNA11, HAX1, EHD1, GNB1, DCTN2, GPI, GNG12, LGALS1, EGFR, GNG5

Column: 12951_2025_3429_MOESM1_ESM.pdf-8-MAP1B
Genes (36): PPP2CA, PXN, OGT, MAPK14, PITX2, RALBP1, RAF1, PAK4, MAPT, PRKD2, MASTL, MAP2K2, MAP4, MINK1, MAPK1, MAP2, PRKCA, MYO9B, PRNP, MAPK3, PARVB, MAP4K4, PTPN1, MTOR, MDK, PDCD6IP, PTK2, PODXL, PFN1, PPFIA1, MYO1E, RACGAP1, RAC3, MARCKS, PLCB3, MFN2

Column: 12951_2025_3429_MOESM1_ESM.pdf-9-RAP2C
Genes (24): VCL, SRC, TNS3, SRI, SETD3, TWF2, ROCK2, S100A10, RHOA, RB1, TPM1, SDC2, TLN1, TP53, SORBS1, TSC2, RRBP1, TAGLN, YWHAZ, RDX, RHOB, RHOG, SH3KBP1, SRSF1
